Source: Rummagene, which extracts columns of genes from supplementary tables. Genes are given as human symbols even where the study used another organism, and not in the table's order.

Genes (9): LILRB2, MAG, MUC17, MUC4, NLGN1, PREX1, PROS1, TDP2, VWF
Column: jitc-2020-000713.nxml--Sample
Caption: genome with higher HRD (homologous recombination deficiency) score. Immune-related somatic mutations are detailed in **table 2**  Immune-related somatic mutations on baseline and relapse biopsyBaselinePROS1NLGN1MUC4TDP2MUC17VWFMAGLILRB2PREX1Progression

Paper: PMC7069263
